Paper: PMC12699931
Gene lists read by software from the paper's tables and supplementary files (Rummagene). Names were converted to human gene symbols, whatever the organism studied; row order is not kept.

Column: 13072_2025_Article_649.nxml-Table_1-Regulatory_Target
Genes (5): VCAN, BMP7, PTPRC, RASAL1, KMT5A
